Gene lists read by software from the paper's tables and supplementary files (Rummagene). Names were converted to human gene symbols, whatever the organism studied; row order is not kept.

Genes (21): NTRK3 FTO G6PC2 MTCH2 KCTD15 LEPR GHRL IL6 GRB14 LEP DRD2 LPL MC4R OPRD1 BDNF ADIPOQ VDR GRIN2B PPP4R3B CDH13 HMGA2
Column: pone.0139632.s001.docx-0-Nearest_gene1
Caption: rs6810075 (ADIPOQ), rs560887 (G6PC2), rs12922394 (CDH13), rs1501299 (Adipoq), rs268 (LPL), rs782590 (SMEK2), rs1042725 (HMGA2) (**S1 Table**)  SNP characterisation.(DOCX)  Click here for additional data file

Paper: PMC4596824
